Paper: PMC4167722
Source: Rummagene, which extracts columns of genes from supplementary tables. Genes are given as human symbols even where the study used another organism, and not in the table's order.

Column: v1.xml-Table_1-Unnamed_0
Genes (5): ADIPOQ, IL6, LEP, RETN, TNF
